Paper: PMC7896060
Gene lists read by software from the paper's tables and supplementary files (Rummagene). Names were converted to human gene symbols, whatever the organism studied; row order is not kept.

Column: 41598_2021_Article_83215.nxml--Reactome_Cell_Cycle
Caption: To reveal more about the molecular mechanisms through which ONC20**1**  Table with a list of the most differentially expressed genes shortlisted from the RNA-Seq analysis (Ratio > 1.5 on Vehicle-treated samples) in relation to their direct regulation of the most effected pathways (Enrichr)XRCC3KPNA2CLSPNDTLFANCIFANCD2NEIL2POLHPOLMTIMELESSPOLQTDP1RAD18
Genes (32): NCAPG2, TMPO, CDCA5, TOP2A, PTTG1, NUP210, MCM6, MCM4, CCNB1, NCAPD2, TPX2, MYBL2, DBF4, KIF20A, CCNB2, NCAPG, POLA2, RRM2, UBE2C, KIF23, HAUS8, TYMS, LMNB1, LPIN1, SMC2, NCAPH, CDK1, AURKA, NCAPD3, MCM8, SKP2, TUBB4B

Column: 41598_2021_Article_83215.nxml--Reactome_Cell_Cycle_and_Reactome_RHO_effectors
Genes (20): BUB1B, ZWINT, CENPE, CENPC, KNL1, NDC80, PLK1, NUP37, DSN1, KNTC1, SPC24, BUB1, MAD2L1, KIF2C, CENPF, SGO2, CDCA8, INCENP, CDC20, BIRC5

Column: 41598_2021_Article_83215.nxml--Reactome_DNArepair
Genes (13): POLQ, TIMELESS, FANCI, FANCD2, KPNA2, CLSPN, NEIL2, POLH, XRCC3, DTL, POLM, RAD18, TDP1
